Paper: PMC9237438 (part 2 of 3)
Gene lists read by software from the paper's tables and supplementary files (Rummagene). Names were converted to human gene symbols, whatever the organism studied; row order is not kept.

Column: Table1.XLSX-KEGG-immune_system-hsa04622
Caption: Click here for additional data file
Genes (70): ATG12, ATG5, AZI2, CASP10, CASP8, CHUK, CXCL10, CXCL8, CYLD, DDX3X, DHX58, FADD, IFIH1, IFNA1, IFNA10, IFNA13, IFNA14, IFNA16, IFNA17, IFNA2, IFNA21, IFNA4, IFNA5, IFNA6, IFNA7, IFNA8, IFNB1, IFNE, IFNK, IFNW1, IKBKB, IKBKE, IKBKG, IL12A, IL12B, IRF3, IRF7, ISG15, MAP3K1, MAP3K7, MAPK10, MAPK11, MAPK12, MAPK13, MAPK14, MAPK8, MAPK9, MAVS, NFKB1, NFKBIA, NFKBIB, NLRX1, OTUD5, PIN1, RELA, RIGI, RIPK1, RNF125, SIKE1, STING1, TANK, TBK1, TBKBP1, TKFC, TNF, TRADD, TRAF2, TRAF3, TRAF6, TRIM25

Column: Table1.XLSX-KEGG-immune_system-hsa04620
Caption: Click here for additional data file
Genes (104): AKT1, AKT2, AKT3, CASP8, CCL3, CCL3L1, CCL3L3, CCL4, CCL4L1, CCL4L2, CCL5, CD14, CD40, CD80, CD86, CHUK, CTSK, CXCL10, CXCL11, CXCL8, CXCL9, FADD, FOS, IFNA1, IFNA10, IFNA13, IFNA14, IFNA16, IFNA17, IFNA2, IFNA21, IFNA4, IFNA5, IFNA6, IFNA7, IFNA8, IFNAR1, IFNAR2, IFNB1, IKBKB, IKBKE, IKBKG, IL12A, IL12B, IL1B, IL6, IRAK1, IRAK4, IRF3, IRF5, IRF7, JUN, LBP, LY96, MAP2K1, MAP2K2, MAP2K3, MAP2K4, MAP2K6, MAP2K7, MAP3K7, MAP3K8, MAPK1, MAPK10, MAPK11, MAPK12, MAPK13, MAPK14, MAPK3, MAPK8, MAPK9, MYD88, NFKB1, NFKBIA, PIK3CA, PIK3CB, PIK3CD, PIK3R1, PIK3R2, PIK3R3, RAC1, RELA, RIPK1, SPP1, STAT1, TAB1, TAB2, TBK1, TICAM1, TICAM2, TIRAP, TLR1, TLR2, TLR3, TLR4, TLR5, TLR6, TLR7, TLR8, TLR9, TNF, TOLLIP, TRAF3, TRAF6

Column: Table1.XLSX-KEGG-immune_system-hsa04657
Caption: Click here for additional data file
Genes (94): ANAPC5, CASP3, CASP8, CCL11, CCL17, CCL2, CCL20, CCL7, CEBPB, CHUK, CSF2, CSF3, CXCL1, CXCL10, CXCL2, CXCL3, CXCL5, CXCL6, CXCL8, DEFB4A, DEFB4B, ELAVL1, FADD, FOS, FOSB, FOSL1, GSK3B, HSP90AA1, HSP90AB1, HSP90B1, IFNG, IKBKB, IKBKE, IKBKG, IL13, IL17A, IL17B, IL17C, IL17D, IL17F, IL17RA, IL17RB, IL17RC, IL17RE, IL1B, IL25, IL4, IL5, IL6, JUN, JUND, LCN2, MAP3K7, MAPK1, MAPK10, MAPK11, MAPK12, MAPK13, MAPK14, MAPK15, MAPK3, MAPK4, MAPK6, MAPK7, MAPK8, MAPK9, MMP1, MMP13, MMP3, MMP9, MUC5AC, MUC5B, NFKB1, NFKBIA, PTGS2, RELA, S100A7, S100A7A, S100A8, S100A9, SRSF1, TAB2, TAB3, TBK1, TNF, TNFAIP3, TRADD, TRAF2, TRAF3, TRAF3IP2, TRAF4, TRAF5, TRAF6, USP25

Column: Table1.XLSX-KEGG-immune_system-hsa05170
Caption: Click here for additional data file
Genes (212): AKT1, AKT2, AKT3, AP1B1, AP1G1, AP1G2, AP1M1, AP1M2, AP1S1, AP1S2, AP1S3, APOBEC3A, APOBEC3A_B, APOBEC3B, APOBEC3C, APOBEC3D, APOBEC3F, APOBEC3G, APOBEC3H, ATM, ATR, B2M, BAD, BAK1, BAX, BCL2, BCL2L1, BID, BST2, BTRC, BUB1B-PAK6, CALM1, CALM2, CALM3, CALML3, CALML4, CALML5, CALML6, CALR, CASP3, CASP8, CASP9, CCNB1, CCNB2, CCNB3, CCR5, CD247, CD3D, CD3E, CD3G, CD4, CDC25C, CDK1, CFL1, CFL2, CGAS, CHEK1, CHUK, CRK, CRKL, CUL1, CUL4A, CUL4B, CUL5, CXCR4, CYCS, DCAF1, DDB1, ELOB, ELOC, FADD, FAS, FASLG, FBXW11, FOS, GNA11, GNAI1, GNAI2, GNAI3, GNAO1, GNAQ, GNB1, GNB2, GNB3, GNB4, GNB5, GNG10, GNG11, GNG12, GNG13, GNG2, GNG3, GNG4, GNG5, GNG7, GNG8, GNGT1, GNGT2, HLA-A, HLA-B, HLA-C, HLA-E, HLA-F, HLA-G, HRAS, IFNA1, IFNA10, IFNA13, IFNA14, IFNA16, IFNA17, IFNA2, IFNA21, IFNA4, IFNA5, IFNA6, IFNA7, IFNA8, IFNB1, IKBKB, IKBKG, IRAK1, IRAK4, IRF3, ITPR1, ITPR2, ITPR3, JUN, KRAS, LIMK1, LIMK2, MAP2K1, MAP2K2, MAP2K3, MAP2K6, MAP2K7, MAP3K7, MAPK1, MAPK10, MAPK11, MAPK12, MAPK13, MAPK14, MAPK3, MAPK8, MAPK9, MTOR, MYD88, NFATC1, NFATC2, NFATC3, NFATC4, NFKB1, NFKBIA, NRAS, PAK1, PAK2, PAK3, PAK4, PAK5, PAK6, PDIA3, PIK3CA, PIK3CB, PIK3CD, PIK3R1, PIK3R2, PIK3R3, PLCG1, PLCG2, PPP3CA, PPP3CB, PPP3CC, PPP3R1, PPP3R2, PRKCA, PRKCB, PRKCG, PTK2, PTK2B, PXN, RAC1, RAC2, RAC3, RAF1, RBX1, RELA, RIPK1, RNF7, RPS6KB1, RPS6KB2, SAMHD1, SKP1, STING1, TAB1, TAB2, TAP1, TAP2, TAPBP, TBK1, TLR2, TLR4, TNF, TNFRSF1A, TNFRSF1B, TRADD, TRAF2, TRAF5, TRAF6, TRIM5, WEE1, WEE2

Column: Table1.XLSX-KEGG-immune_system-hsa05163
Caption: Click here for additional data file
Genes (225): ADCY1, ADCY2, ADCY3, ADCY4, ADCY5, ADCY6, ADCY7, ADCY8, ADCY9, AKAP13, AKT1, AKT2, AKT3, ARHGEF1, ARHGEF11, ARHGEF12, ATF2, ATF4, ATF6B, B2M, BAK1, BAX, BCAR1, BID, CALM1, CALM2, CALM3, CALML3, CALML4, CALML5, CALML6, CALR, CASP3, CASP8, CASP9, CCL2, CCL3, CCL3L1, CCL3L3, CCL4, CCL4L1, CCL4L2, CCL5, CCND1, CCR1, CCR3, CCR5, CDK4, CDK6, CDKN1A, CDKN2A, CGAS, CHUK, CREB1, CREB3, CREB3L1, CREB3L2, CREB3L3, CREB3L4, CREB5, CRK, CRKL, CTNNB1, CX3CL1, CXCL12, CXCL8, CXCR2, CXCR4, CYCS, E2F1, E2F2, E2F3, EGFR, EIF4EBP1, ELK1, FADD, FAS, FASLG, GNA11, GNA12, GNA13, GNAI1, GNAI2, GNAI3, GNAO1, GNAQ, GNAS, GNB1, GNB2, GNB3, GNB4, GNB5, GNG10, GNG11, GNG12, GNG13, GNG2, GNG3, GNG4, GNG5, GNG7, GNG8, GNGT1, GNGT2, GRB2, GSK3B, HLA-A, HLA-B, HLA-C, HLA-E, HLA-F, HLA-G, HRAS, IFNA1, IFNA10, IFNA13, IFNA14, IFNA16, IFNA17, IFNA2, IFNA21, IFNA4, IFNA5, IFNA6, IFNA7, IFNA8, IFNB1, IKBKB, IKBKG, IL10RA, IL10RB, IL1B, IL1R1, IL6, IL6R, IRF3, ITGAV, ITGB3, ITPR1, ITPR2, ITPR3, JAK1, KRAS, MAP2K1, MAP2K2, MAP2K6, MAPK1, MAPK11, MAPK12, MAPK13, MAPK14, MAPK3, MDM2, MTOR, MYC, NFATC1, NFATC2, NFATC3, NFATC4, NFKB1, NFKBIA, NRAS, PDGFRA, PDIA3, PIK3CA, PIK3CB, PIK3CD, PIK3R1, PIK3R2, PIK3R3, PLCB1, PLCB2, PLCB3, PLCB4, PPP3CA, PPP3CB, PPP3CC, PPP3R1, PPP3R2, PRKACA, PRKACB, PRKACG, PRKCA, PRKCB, PRKCG, PTGER1, PTGER2, PTGER3, PTGER4, PTGS2, PTK2, PTK2B, PXN, RAC1, RAC2, RAC3, RAF1, RB1, RELA, RHEB, RHOA, RIPK1, ROCK1, ROCK2, RPS6KB1, RPS6KB2, SOS1, SOS2, SP1, SRC, STAT3, STING1, TAP1, TAP2, TAPBP, TBK1, TNF, TNFRSF1A, TP53, TRADD, TRAF2, TRAF5, TSC1, TSC2, VEGFA

Column: Table1.XLSX-KEGG-immune_system-hsa04380
Caption: Click here for additional data file
Genes (127): ACP5, AKT1, AKT2, AKT3, BLNK, BTK, CALCR, CAMK4, CHUK, CREB1, CSF1, CSF1R, CTSK, CYBA, CYLD, FCGR1A, FCGR2A, FCGR2B, FCGR2C, FCGR3A, FCGR3B, FHL2, FOS, FOSB, FOSL1, FOSL2, FYN, GAB2, GRB2, IFNAR1, IFNAR2, IFNB1, IFNG, IFNGR1, IFNGR2, IKBKB, IKBKG, IL1A, IL1B, IL1R1, IRF9, ITGB3, JAK1, JUN, JUNB, JUND, LCK, LCP2, LILRA1, LILRA2, LILRA3, LILRA4, LILRA5, LILRA6, LILRB1, LILRB2, LILRB3, LILRB4, LILRB5, MAP2K1, MAP2K6, MAP2K7, MAP3K14, MAP3K7, MAPK1, MAPK10, MAPK11, MAPK12, MAPK13, MAPK14, MAPK3, MAPK8, MAPK9, MITF, NCF1, NCF2, NCF4, NFATC1, NFATC2, NFKB1, NFKB2, NFKBIA, NOX1, OSCAR, PIK3CA, PIK3CB, PIK3CD, PIK3R1, PIK3R2, PIK3R3, PLCG2, PPARG, PPP3CA, PPP3CB, PPP3CC, PPP3R1, PPP3R2, RAC1, RELA, RELB, SIRPA, SIRPB1, SIRPG, SOCS1, SOCS3, SPI1, SQSTM1, STAT1, STAT2, SYK, TAB1, TAB2, TEC, TGFB1, TGFB2, TGFBR1, TGFBR2, TNF, TNFRSF11A, TNFRSF11B, TNFRSF1A, TNFSF11, TRAF2, TRAF6, TREM2, TYK2, TYROBP

Column: Table1.XLSX-KEGG-immune_system-hsa05169
Caption: Click here for additional data file
Genes (202): ADRM1, AKT1, AKT2, AKT3, APAF1, B2M, BAK1, BAX, BCL2, BCL2L11, BID, BLNK, BTK, CALR, CASP3, CASP8, CASP9, CCNA1, CCNA2, CCND1, CCND2, CCND3, CCNE1, CCNE2, CD19, CD247, CD3D, CD3E, CD3G, CD40, CD44, CD58, CDK2, CDK4, CDK6, CDKN1A, CDKN1B, CHUK, CIRSR, CR2, CXCL10, CYCS, DDB2, E2F1, E2F2, E2F3, EIF2AK2, ENTPD1, ENTPD3, ENTPD8, FADD, FAS, FCER2, GADD45A, GADD45B, GADD45G, HDAC1, HDAC2, HES1, HLA-A, HLA-B, HLA-C, HLA-DMA, HLA-DMB, HLA-DOA, HLA-DOB, HLA-DPA1, HLA-DPB1, HLA-DQA1, HLA-DQA2, HLA-DQB1, HLA-DRA, HLA-DRB1, HLA-DRB3, HLA-DRB4, HLA-DRB5, HLA-E, HLA-F, HLA-G, ICAM1, IFNA1, IFNA10, IFNA13, IFNA14, IFNA16, IFNA17, IFNA2, IFNA21, IFNA4, IFNA5, IFNA6, IFNA7, IFNA8, IFNAR1, IFNAR2, IFNB1, IGH, IKBKB, IKBKE, IKBKG, IL6, IRAK1, IRAK4, IRF3, IRF7, IRF9, ISG15, ITGAL, JAK1, JAK3, JUN, LYN, MAP2K3, MAP2K4, MAP2K6, MAP2K7, MAP3K14, MAP3K7, MAPK10, MAPK11, MAPK12, MAPK13, MAPK14, MAPK8, MAPK9, MAVS, MDM2, MYC, MYD88, NCOR2, NEDD4, NFKB1, NFKB2, NFKBIA, NFKBIB, NFKBIE, OAS1, OAS2, OAS3, PDIA3, PIK3CA, PIK3CB, PIK3CD, PIK3R1, PIK3R2, PIK3R3, PLCG2, POLK, PSMC1, PSMC2, PSMC3, PSMC4, PSMC5, PSMC6, PSMD1, PSMD11, PSMD12, PSMD13, PSMD14, PSMD2, PSMD3, PSMD4, PSMD6, PSMD7, PSMD8, RAC1, RB1, RBPJ, RBPJL, RELA, RELB, RIGI, RIPK1, RUNX3, SAP30, SAP30L, SEM1, SIN3A, SKP2, SNW1, STAT1, STAT2, STAT3, SYK, TAB1, TAB2, TAP1, TAP2, TAPBP, TBK1, TLR2, TNF, TNFAIP3, TP53, TRADD, TRAF2, TRAF3, TRAF5, TRAF6, TYK2, USP7, VIM

Column: Table1.XLSX-KEGG-immune_system-hsa05165
Caption: Click here for additional data file
Genes (331): AKT1, AKT2, AKT3, APC, APC2, ATM, ATP6AP1, ATP6V0A1, ATP6V0A2, ATP6V0A4, ATP6V0B, ATP6V0C, ATP6V0D1, ATP6V0D2, ATP6V0E1, ATP6V0E2, ATP6V1A, ATP6V1B1, ATP6V1B2, ATP6V1C1, ATP6V1C2, ATP6V1D, ATP6V1E1, ATP6V1E2, ATP6V1F, ATP6V1G1, ATP6V1G2, ATP6V1G3, ATP6V1H, ATR, AXIN1, AXIN2, BAD, BAK1, BAX, BCAP31, CASP3, CASP8, CCNA1, CCNA2, CCND1, CCND2, CCND3, CCNE1, CCNE2, CDC42, CDK2, CDK4, CDK6, CDKN1A, CDKN1B, CHAD, CHD4, CHUK, COL1A1, COL1A2, COL2A1, COL4A1, COL4A2, COL4A3, COL4A4, COL4A5, COL4A6, COL6A1, COL6A2, COL6A3, COL6A5, COL6A6, COL9A1, COL9A2, COL9A3, COMP, CRB3, CREB1, CREB3, CREB3L1, CREB3L2, CREB3L3, CREB3L4, CREB5, CREBBP, CSNK1A1, CSNK1A1L, CTNNB1, DLG1, DLG2, DLG3, DVL1, DVL2, DVL3, E2F1, EGF, EGFR, EIF2AK2, EIF4EBP1, EP300, FADD, FAS, FASLG, FN1, FOXO1, FZD1, FZD10, FZD2, FZD3, FZD4, FZD5, FZD6, FZD7, FZD8, FZD9, GNAS, GRB2, GSK3B, HDAC1, HDAC2, HES1, HES2, HES3, HES4, HES5, HES6, HES7, HEY1, HEY2, HEYL, HLA-A, HLA-B, HLA-C, HLA-E, HLA-F, HLA-G, HRAS, IBSP, IFNA1, IFNA10, IFNA13, IFNA14, IFNA16, IFNA17, IFNA2, IFNA21, IFNA4, IFNA5, IFNA6, IFNA7, IFNA8, IFNAR1, IFNAR2, IFNB1, IKBKB, IKBKE, IKBKG, IRF1, IRF3, IRF9, ISG15, ITGA1, ITGA10, ITGA11, ITGA2, ITGA2B, ITGA3, ITGA4, ITGA5, ITGA6, ITGA7, ITGA8, ITGA9, ITGAV, ITGB1, ITGB3, ITGB4, ITGB5, ITGB6, ITGB7, ITGB8, JAG1, JAK1, KRAS, LAMA1, LAMA2, LAMA3, LAMA4, LAMA5, LAMB1, LAMB2, LAMB3, LAMB4, LAMC1, LAMC2, LAMC3, LFNG, LLGL1, LLGL2, MAGI1, MAML1, MAML2, MAML3, MAP2K1, MAP2K2, MAPK1, MAPK3, MDM2, MFNG, MTOR, MX1, MX2, NFKB1, NFX1, NHERF1, NOTCH1, NOTCH2, NOTCH3, NOTCH4, NRAS, OASL, PALS1, PARD3, PARD6A, PARD6B, PARD6G, PATJ, PDGFRB, PIK3CA, PIK3CB, PIK3CD, PIK3R1, PIK3R2, PIK3R3, PKM, PPP2CA, PPP2CB, PPP2R1A, PPP2R1B, PPP2R2A, PPP2R2B, PPP2R2C, PPP2R2D, PPP2R3A, PPP2R3B, PPP2R3C, PPP2R5A, PPP2R5B, PPP2R5C, PPP2R5D, PPP2R5E, PRKACA, PRKACB, PRKACG, PRKCI, PRKCZ, PSEN1, PSMC1, PTEN, PTGER4, PTGS2, PTK2, PXN, RAF1, RB1, RBL1, RBL2, RBPJ, RBPJL, RELA, RELN, RFNG, RHEB, RPS6KB1, RPS6KB2, SCRIB, SOS1, SOS2, SPP1, STAT1, STAT2, TADA3, TBK1, TBP, TBPL1, TBPL2, TCF7, TCF7L1, TCF7L2, TCIRG1, TERT, THBS1, THBS2, THBS3, THBS4, TICAM1, TLR3, TNC, TNF, TNFRSF1A, TNN, TNR, TNXB, TP53, TRADD, TRAF3, TSC1, TSC2, TUBG1, TUBG2, TYK2, UBE3A, UBR4, VEGFA, VTN, VWF, WNT1, WNT10A, WNT10B, WNT11, WNT16, WNT2, WNT2B, WNT3, WNT3A, WNT4, WNT5A, WNT5B, WNT6, WNT7A, WNT7B, WNT8A, WNT8B, WNT9A, WNT9B

Column: Table1.XLSX-KEGG-immune_system-hsa04612
Caption: Click here for additional data file
Genes (78): B2M, CALR, CANX, CD4, CD74, CD8A, CD8B, CD8B2, CIITA, CREB1, CTSB, CTSL, CTSS, HLA-A, HLA-B, HLA-C, HLA-DMA, HLA-DMB, HLA-DOA, HLA-DOB, HLA-DPA1, HLA-DPB1, HLA-DQA1, HLA-DQA2, HLA-DQB1, HLA-DRA, HLA-DRB1, HLA-DRB3, HLA-DRB4, HLA-DRB5, HLA-E, HLA-F, HLA-G, HSP90AA1, HSP90AB1, HSPA1A, HSPA1B, HSPA1L, HSPA2, HSPA4, HSPA5, HSPA6, HSPA8, IFI30, IFNG, KIR2DL1, KIR2DL2, KIR2DL3, KIR2DL4, KIR2DL5A, KIR2DS1, KIR2DS2, KIR2DS3, KIR2DS4, KIR2DS5, KIR3DL1, KIR3DL2, KIR3DL3, KLRC1, KLRC2, KLRC3, KLRC4, KLRD1, LGMN, NFYA, NFYB, NFYC, PDIA3, PSME1, PSME2, PSME3, RFX5, RFXANK, RFXAP, TAP1, TAP2, TAPBP, TNF

Column: Table1.XLSX-KEGG-immune_system-hsa03050
Caption: Click here for additional data file
Genes (46): ADRM1, IFNG, POMP, PSMA1, PSMA2, PSMA3, PSMA4, PSMA5, PSMA6, PSMA7, PSMA8, PSMB1, PSMB10, PSMB11, PSMB2, PSMB3, PSMB4, PSMB5, PSMB6, PSMB7, PSMB8, PSMB9, PSMC1, PSMC2, PSMC3, PSMC4, PSMC5, PSMC6, PSMD1, PSMD11, PSMD12, PSMD13, PSMD14, PSMD2, PSMD3, PSMD4, PSMD6, PSMD7, PSMD8, PSMD9, PSME1, PSME2, PSME3, PSME4, PSMF1, SEM1

Column: Table1.XLSX-KEGG-immune_system-hsa05168
Caption: Click here for additional data file
Genes (495): AKT1, AKT2, AKT3, ALYREF, APAF1, B2M, BAD, BAK1, BAX, BCL2, BCL2L1, BID, BIRC2, BIRC3, BST2, C3, C5, CALR, CARD9, CASP3, CASP8, CASP9, CCL2, CCL5, CD74, CFP, CGAS, CHUK, CYCS, DAXX, EIF2AK1, EIF2AK2, EIF2AK3, EIF2AK4, EIF2B1, EIF2B2, EIF2B3, EIF2B4, EIF2B5, EIF2S1, EIF4EBP1, FADD, FAS, FASLG, HCFC1, HCFC2, HLA-A, HLA-B, HLA-C, HLA-DMA, HLA-DMB, HLA-DOA, HLA-DOB, HLA-DPA1, HLA-DPB1, HLA-DQA1, HLA-DQA2, HLA-DQB1, HLA-DRA, HLA-DRB1, HLA-DRB3, HLA-DRB4, HLA-DRB5, HLA-E, HLA-F, HLA-G, IFIH1, IFNA1, IFNA10, IFNA13, IFNA14, IFNA16, IFNA17, IFNA2, IFNA21, IFNA4, IFNA5, IFNA6, IFNA7, IFNA8, IFNAR1, IFNAR2, IFNB1, IFNG, IFNGR1, IFNGR2, IKBKB, IKBKE, IKBKG, IL12A, IL12B, IL1B, IL6, IRAK1, IRAK4, IRF3, IRF7, IRF9, ITGA5, ITGB3, JAK1, JAK2, LTA, MAP3K7, MAVS, MTOR, MYD88, NECTIN1, NECTIN2, NFKB1, NFKBIA, NXF1, NXF2, NXF2B, NXF3, OAS1, OAS2, OAS3, PDIA3, PIK3CA, PIK3CB, PIK3CD, PIK3R1, PIK3R2, PIK3R3, PILRA, PILRB, PML, POU2F1, POU2F2, POU2F3, PPP1CA, PPP1CB, PPP1CC, PTPN11, RBAK, RELA, RHEB, RIGI, RNASEL, SOCS3, SP100, SRC, SRPK1, SRSF1, SRSF2, SRSF3, SRSF4, SRSF5, SRSF6, SRSF7, SRSF8, SRSF9, STAT1, STAT2, STING1, SYK, TAB1, TAB2, TAP1, TAP2, TAPBP, TBK1, TICAM1, TLR2, TLR3, TLR9, TNF, TNFRSF14, TNFRSF1A, TNFSF14, TP53, TRADD, TRAF2, TRAF3, TRAF5, TRAF6, TSC1, TSC2, TYK2, ZFP1, ZFP14, ZFP28, ZFP30, ZFP37, ZFP57, ZFP69, ZFP69B, ZFP82, ZFP90, ZFP92, ZIK1, ZIM3, ZNF10, ZNF100, ZNF101, ZNF107, ZNF112, ZNF114, ZNF12, ZNF124, ZNF132, ZNF133, ZNF135, ZNF136, ZNF14, ZNF140, ZNF141, ZNF154, ZNF155, ZNF157, ZNF160, ZNF169, ZNF17, ZNF175, ZNF177, ZNF180, ZNF181, ZNF182, ZNF184, ZNF189, ZNF19, ZNF195, ZNF2, ZNF20, ZNF200, ZNF205, ZNF208, ZNF211, ZNF212, ZNF214, ZNF221, ZNF222, ZNF223, ZNF224, ZNF225, ZNF226, ZNF227, ZNF229, ZNF23, ZNF230, ZNF233, ZNF234, ZNF235, ZNF248, ZNF25, ZNF250, ZNF251, ZNF253, ZNF254, ZNF256, ZNF257, ZNF26, ZNF267, ZNF268, ZNF273, ZNF275, ZNF282, ZNF283, ZNF284, ZNF285, ZNF286A, ZNF3, ZNF30, ZNF300, ZNF302, ZNF304, ZNF311, ZNF316, ZNF317, ZNF320, ZNF324, ZNF324B, ZNF331, ZNF333, ZNF334, ZNF337, ZNF33A, ZNF33B, ZNF34, ZNF343, ZNF347, ZNF350, ZNF354A, ZNF354B, ZNF354C, ZNF37A, ZNF382, ZNF383, ZNF398, ZNF404, ZNF41, ZNF415, ZNF416, ZNF417, ZNF418, ZNF419, ZNF420, ZNF425, ZNF426, ZNF429, ZNF43, ZNF430, ZNF431, ZNF432, ZNF433, ZNF436, ZNF439, ZNF44, ZNF440, ZNF441, ZNF442, ZNF443, ZNF45, ZNF454, ZNF460, ZNF461, ZNF468, ZNF470, ZNF471, ZNF473, ZNF479, ZNF480, ZNF484, ZNF486, ZNF490, ZNF492, ZNF506, ZNF510, ZNF514, ZNF517, ZNF519, ZNF527, ZNF528, ZNF529, ZNF530, ZNF534, ZNF540, ZNF543, ZNF544, ZNF546, ZNF547, ZNF548, ZNF549, ZNF550, ZNF551, ZNF552, ZNF554, ZNF555, ZNF556, ZNF557, ZNF558, ZNF559, ZNF559-ZNF177, ZNF560, ZNF561, ZNF562, ZNF563, ZNF564, ZNF565, ZNF566, ZNF567, ZNF568, ZNF569, ZNF57, ZNF570, ZNF571, ZNF573, ZNF577, ZNF578, ZNF582, ZNF583, ZNF584, ZNF585A, ZNF585B, ZNF587, ZNF589, ZNF595, ZNF596, ZNF597, ZNF599, ZNF600, ZNF605, ZNF606, ZNF607, ZNF610, ZNF611, ZNF613, ZNF614, ZNF615, ZNF616, ZNF619, ZNF620, ZNF621, ZNF623, ZNF624, ZNF627, ZNF630, ZNF641, ZNF649, ZNF658, ZNF662, ZNF665, ZNF667, ZNF669, ZNF670, ZNF671, ZNF674, ZNF675, ZNF676, ZNF677, ZNF679, ZNF680, ZNF682, ZNF684, ZNF688, ZNF689, ZNF699, ZNF7, ZNF700, ZNF701, ZNF705A, ZNF705D, ZNF707, ZNF708, ZNF709, ZNF713, ZNF714, ZNF716, ZNF717, ZNF718, ZNF721, ZNF726, ZNF727, ZNF729, ZNF730, ZNF735, ZNF736, ZNF737, ZNF74, ZNF746, ZNF749, ZNF761, ZNF763, ZNF764, ZNF765, ZNF766, ZNF768, ZNF77, ZNF772, ZNF773, ZNF777, ZNF778, ZNF780A, ZNF780B, ZNF782, ZNF783, ZNF785, ZNF786, ZNF79, ZNF790, ZNF791, ZNF792, ZNF793, ZNF799, ZNF8, ZNF805, ZNF808, ZNF81, ZNF813, ZNF814, ZNF816, ZNF823, ZNF829, ZNF83, ZNF836, ZNF84, ZNF841, ZNF845, ZNF846, ZNF85, ZNF850, ZNF853, ZNF860, ZNF875, ZNF878, ZNF879, ZNF888, ZNF891, ZNF90, ZNF91, ZNF93, ZNF98, ZNF99, ZSCAN32

Column: Table1.XLSX-KEGG-immune_system-hsa04061
Caption: Click here for additional data file
Genes (100): ACKR3, ACKR4, CCL1, CCL11, CCL13, CCL14, CCL15, CCL16, CCL17, CCL18, CCL19, CCL2, CCL20, CCL21, CCL22, CCL23, CCL24, CCL25, CCL26, CCL27, CCL28, CCL3, CCL3L1, CCL3L3, CCL4, CCL4L1, CCL4L2, CCL5, CCL7, CCL8, CCR1, CCR10, CCR2, CCR3, CCR4, CCR5, CCR6, CCR7, CCR8, CCR9, CSF1, CSF1R, CX3CL1, CX3CR1, CXCL1, CXCL10, CXCL11, CXCL12, CXCL13, CXCL14, CXCL2, CXCL3, CXCL5, CXCL6, CXCL8, CXCL9, CXCR1, CXCR2, CXCR3, CXCR4, CXCR5, IL10, IL10RA, IL10RB, IL18, IL18R1, IL18RAP, IL19, IL2, IL20, IL20RA, IL20RB, IL22RA1, IL24, IL2RA, IL2RB, IL2RG, IL34, IL37, IL6, IL6R, IL6ST, LTA, LTBR, PF4, PF4V1, PPBP, TNF, TNFRSF10A, TNFRSF10B, TNFRSF10C, TNFRSF10D, TNFRSF14, TNFRSF1A, TNFRSF1B, TNFSF10, TNFSF14, XCL1, XCL2, XCR1

Column: Table1.XLSX-KEGG-immune_system-hsa05167
Caption: Click here for additional data file
Genes (194): AKT1, AKT2, AKT3, ANGPT2, ATG14, ATG3, BAK1, BAX, BECN1, BECN2, BID, C3, CALM1, CALM2, CALM3, CALML3, CALML4, CALML5, CALML6, CASP3, CASP8, CASP9, CCND1, CCR1, CCR3, CCR4, CCR5, CCR8, CD200R1, CD200R1L, CD86, CDK4, CDK6, CDKN1A, CHUK, CLEC2B, CREB1, CREBBP, CSF2, CTNNB1, CXCL1, CXCL2, CXCL3, CXCL8, CYCS, E2F1, E2F2, E2F3, EIF2AK2, EP300, FADD, FAS, FGF2, FOS, GNB1, GNB2, GNB3, GNB4, GNB5, GNG10, GNG11, GNG12, GNG13, GNG2, GNG3, GNG4, GNG5, GNG7, GNG8, GNGT1, GNGT2, GSK3B, HCK, HIF1A, HLA-A, HLA-B, HLA-C, HLA-E, HLA-F, HLA-G, HRAS, ICAM1, IFNA1, IFNA10, IFNA13, IFNA14, IFNA16, IFNA17, IFNA2, IFNA21, IFNA4, IFNA5, IFNA6, IFNA7, IFNA8, IFNAR1, IFNAR2, IFNB1, IFNGR1, IKBKB, IKBKE, IKBKG, IL6, IL6ST, IRF3, IRF7, IRF9, ITPR1, ITPR2, ITPR3, JAK1, JAK2, JUN, KRAS, LEF1, LYN, MAP1LC3A, MAP1LC3B, MAP1LC3B2, MAP1LC3C, MAP2K1, MAP2K2, MAP2K4, MAP2K6, MAP2K7, MAPK1, MAPK10, MAPK11, MAPK12, MAPK13, MAPK14, MAPK3, MAPK8, MAPK9, MAPKAPK2, MICA, MICB, MTOR, MYC, NFATC1, NFATC2, NFATC3, NFATC4, NFKB1, NFKBIA, NRAS, PDGFB, PIK3C3, PIK3CA, PIK3CB, PIK3CD, PIK3CG, PIK3R1, PIK3R2, PIK3R3, PIK3R5, PIK3R6, PLCG1, PLCG2, PPP3CA, PPP3CB, PPP3CC, PPP3R1, PPP3R2, PREX1, PTGS2, RAC1, RAF1, RB1, RCAN1, RELA, RPS27A, SRC, STAT1, STAT2, STAT3, SYK, TBK1, TCF7, TCF7L1, TCF7L2, TICAM1, TLR3, TNFRSF1A, TP53, TRADD, TRAF2, TRAF3, TYK2, UBA52, UBB, UBC, VEGFA, ZFP36

Column: Table1.XLSX-KEGG-immune_system-hsa04662
Caption: Click here for additional data file
Genes (81): AKT1, AKT2, AKT3, BCL10, BLNK, BTK, CARD11, CD19, CD22, CD72, CD79A, CD79B, CD81, CHUK, CR2, DAPP1, FCGR2B, FOS, GRB2, GSK3B, HRAS, IFITM1, IGH, IKBKB, IKBKG, INPP5D, INPPL1, JUN, KRAS, LILRA1, LILRA2, LILRA3, LILRA4, LILRA5, LILRA6, LILRB1, LILRB2, LILRB3, LILRB4, LILRB5, LYN, MALT1, MAP2K1, MAP2K2, MAPK1, MAPK3, NFATC1, NFATC2, NFATC3, NFKB1, NFKBIA, NFKBIB, NFKBIE, NRAS, PIK3AP1, PIK3CA, PIK3CB, PIK3CD, PIK3R1, PIK3R2, PIK3R3, PLCG2, PPP3CA, PPP3CB, PPP3CC, PPP3R1, PPP3R2, PRKCB, PTPN6, RAC1, RAC2, RAC3, RAF1, RASGRP3, RELA, SOS1, SOS2, SYK, VAV1, VAV2, VAV3

Column: Table1.XLSX-KEGG-immune_system-hsa04610
Caption: Click here for additional data file
Genes (85): A2M, BDKRB1, BDKRB2, C1QA, C1QB, C1QC, C1R, C1S, C2, C3, C3AR1, C4A, C4B, C4BPA, C4BPB, C5, C5AR1, C6, C7, C8A, C8B, C8G, C9, CD46, CD55, CD59, CFB, CFD, CFH, CFHR1, CFHR2, CFHR3, CFHR4, CFHR5, CFI, CLU, CPB2, CR1, CR1L, CR2, F10, F11, F12, F13A1, F13B, F2, F2R, F2RL2, F2RL3, F3, F5, F7, F8, F9, FGA, FGB, FGG, ITGAM, ITGAX, ITGB2, KLKB1, KNG1, MASP1, MASP2, MBL2, PLAT, PLAU, PLAUR, PLG, PROC, PROCR, PROS1, SERPINA1, SERPINA5, SERPINB2, SERPINC1, SERPIND1, SERPINE1, SERPINF2, SERPING1, TFPI, THBD, VSIG4, VTN, VWF

Column: Table1.XLSX-KEGG-immune_system-hsa05150
Caption: Click here for additional data file
Genes (95): C1QA, C1QB, C1QC, C1R, C1S, C2, C3, C3AR1, C4A, C4B, C5, C5AR1, CAMP, CFB, CFD, CFH, CFI, DEFA1, DEFA1B, DEFA3, DEFA4, DEFA5, DEFA6, DEFB1, DEFB103A, DEFB103B, DEFB4A, DEFB4B, DSG1, FCAR, FCGR1A, FCGR2A, FCGR2B, FCGR2C, FCGR3A, FCGR3B, FGG, FPR1, FPR2, FPR3, HLA-DMA, HLA-DMB, HLA-DOA, HLA-DOB, HLA-DPA1, HLA-DPB1, HLA-DQA1, HLA-DQA2, HLA-DQB1, HLA-DRA, HLA-DRB1, HLA-DRB3, HLA-DRB4, HLA-DRB5, ICAM1, IGH, IL10, ITGAL, ITGAM, ITGB2, KRT10, KRT12, KRT13, KRT14, KRT15, KRT16, KRT17, KRT18, KRT19, KRT20, KRT23, KRT24, KRT25, KRT26, KRT27, KRT28, KRT31, KRT32, KRT33A, KRT33B, KRT34, KRT35, KRT36, KRT37, KRT38, KRT39, KRT40, KRT9, MASP1, MASP2, MBL2, PLG, PTAFR, SELP, SELPLG

Column: Table1.XLSX-KEGG-immune_system-hsa04917
Caption: Click here for additional data file
Genes (70): AKT1, AKT2, AKT3, CCND1, CCND2, CGA, CISH, CSN2, CYP17A1, ELF5, ESR1, ESR2, FOS, FOXO3, GALT, GCK, GRB2, GSK3B, HRAS, INS, IRF1, JAK2, KRAS, LHB, LHCGR, MAP2K1, MAP2K2, MAPK1, MAPK10, MAPK11, MAPK12, MAPK13, MAPK14, MAPK3, MAPK8, MAPK9, NFKB1, NRAS, PIK3CA, PIK3CB, PIK3CD, PIK3R1, PIK3R2, PIK3R3, PRL, PRLR, RAF1, RELA, SHC1, SHC2, SHC3, SHC4, SLC2A2, SOCS1, SOCS2, SOCS3, SOCS4, SOCS5, SOCS6, SOCS7, SOS1, SOS2, SRC, STAT1, STAT3, STAT5A, STAT5B, TH, TNFRSF11A, TNFSF11

Column: Table1.XLSX-KEGG-immune_system-hsa04151
Caption: Click here for additional data file
Genes (354): AKT1, AKT2, AKT3, ANGPT1, ANGPT2, ANGPT4, AREG, ATF2, ATF4, ATF6B, BAD, BCL2, BCL2L1, BCL2L11, BDNF, BRCA1, C8orf44-SGK3, CASP9, CCND1, CCND2, CCND3, CCNE1, CCNE2, CD19, CDC37, CDK2, CDK4, CDK6, CDKN1A, CDKN1B, CHAD, CHRM1, CHRM2, CHUK, COL1A1, COL1A2, COL2A1, COL4A1, COL4A2, COL4A3, COL4A4, COL4A5, COL4A6, COL6A1, COL6A2, COL6A3, COL6A5, COL6A6, COL9A1, COL9A2, COL9A3, COMP, CREB1, CREB3, CREB3L1, CREB3L2, CREB3L3, CREB3L4, CREB5, CRTC2, CSF1, CSF1R, CSF3, CSF3R, CSH1, CSH2, DDIT4, EFNA1, EFNA2, EFNA3, EFNA4, EFNA5, EGF, EGFR, EIF4B, EIF4E, EIF4E1B, EIF4E2, EIF4EBP1, EPHA2, EPO, EPOR, ERBB2, ERBB3, ERBB4, EREG, F2R, FASLG, FGF1, FGF10, FGF16, FGF17, FGF18, FGF19, FGF2, FGF20, FGF21, FGF22, FGF23, FGF3, FGF4, FGF5, FGF6, FGF7, FGF8, FGF9, FGFR1, FGFR2, FGFR3, FGFR4, FLT1, FLT3, FLT3LG, FLT4, FN1, FOXO3, G6PC1, G6PC2, G6PC3, GH1, GH2, GHR, GNB1, GNB2, GNB3, GNB4, GNB5, GNG10, GNG11, GNG12, GNG13, GNG2, GNG3, GNG4, GNG5, GNG7, GNG8, GNGT1, GNGT2, GRB2, GSK3B, GYS1, GYS2, HGF, HRAS, HSP90AA1, HSP90AB1, HSP90B1, IBSP, IFNA1, IFNA10, IFNA13, IFNA14, IFNA16, IFNA17, IFNA2, IFNA21, IFNA4, IFNA5, IFNA6, IFNA7, IFNA8, IFNAR1, IFNAR2, IFNB1, IGF1, IGF1R, IGF2, IGH, IKBKB, IKBKG, IL2, IL2RA, IL2RB, IL2RG, IL3, IL3RA, IL4, IL4R, IL6, IL6R, IL7, IL7R, INS, INSR, IRS1, ITGA1, ITGA10, ITGA11, ITGA2, ITGA2B, ITGA3, ITGA4, ITGA5, ITGA6, ITGA7, ITGA8, ITGA9, ITGAV, ITGB1, ITGB3, ITGB4, ITGB5, ITGB6, ITGB7, ITGB8, JAK1, JAK2, JAK3, KDR, KIT, KITLG, KRAS, LAMA1, LAMA2, LAMA3, LAMA4, LAMA5, LAMB1, LAMB2, LAMB3, LAMB4, LAMC1, LAMC2, LAMC3, LPAR1, LPAR2, LPAR3, LPAR4, LPAR5, LPAR6, MAGI1, MAGI2, MAP2K1, MAP2K2, MAPK1, MAPK3, MCL1, MDM2, MET, MLST8, MTCP1, MTOR, MYB, MYC, NFKB1, NGF, NGFR, NOS3, NR4A1, NRAS, NTF3, NTF4, NTRK1, NTRK2, OSM, OSMR, PCK1, PCK2, PDGFA, PDGFB, PDGFC, PDGFD, PDGFRA, PDGFRB, PDPK1, PGF, PHLPP1, PHLPP2, PIK3AP1, PIK3CA, PIK3CB, PIK3CD, PIK3CG, PIK3R1, PIK3R2, PIK3R3, PIK3R5, PIK3R6, PKN1, PKN2, PKN3, PPP2CA, PPP2CB, PPP2R1A, PPP2R1B, PPP2R2A, PPP2R2B, PPP2R2C, PPP2R2D, PPP2R3A, PPP2R3B, PPP2R3C, PPP2R5A, PPP2R5B, PPP2R5C, PPP2R5D, PPP2R5E, PRKAA1, PRKAA2, PRKCA, PRL, PRLR, PTEN, PTK2, RAC1, RAF1, RBL2, RELA, RELN, RHEB, RPS6, RPS6KB1, RPS6KB2, RPTOR, RXRA, SGK1, SGK2, SGK3, SOS1, SOS2, SPP1, STK11, SYK, TCL1A, TCL1B, TEK, TGFA, THBS1, THBS2, THBS3, THBS4, THEM4, TLR2, TLR4, TNC, TNN, TNR, TNXB, TP53, TSC1, TSC2, VEGFA, VEGFB, VEGFC, VEGFD, VTN, VWF, YWHAB, YWHAE, YWHAG, YWHAH, YWHAQ, YWHAZ
